Paper: PMC12315460
Source: Rummagene, which extracts columns of genes from supplementary tables. Genes are given as human symbols even where the study used another organism, and not in the table's order.

Column: 12870_2025_Article_6912.nxml-Table_1-Germplasm; 12870_2025_Article_6912.nxml-Table_3-Germplasm
Genes (5): BAG6, C6orf47, CLIC1, GPANK1, PRB3
